Paper: PMC9531837
Gene lists read by software from the paper's tables and supplementary files (Rummagene). Names were converted to human gene symbols, whatever the organism studied; row order is not kept.

Column: pone.0269077.s011.xlsx-S2_Table-Table_S2_Primers_for_RT-qPCR
Caption: s, and 60°C for 1 min. The oligonucleotides used for RT-qPCR are shown in **S2 Table**  Primers for RT-qPCR.(XLSX)  Click here for additional data file
Genes (7): EWSR1 FOXM1 GAPDH GLI1 NKX2-2 NR0B1 PPP1R1A

Column: pone.0269077.s012.xlsx-Common_ratio_5_p_value_0_05-Gene_name
Caption: et al. method [27], and identified proteins by mass spectrometry analysis (Fig 1C and **S3 Table**)  LC-MS data of each BioID sample.(XLSX)  Click here for additional data file
Genes (188): AFF4 ANKS3 ARID1A ARID2 ARNT ASF1A ASXL2 ATF1 ATF7 ATF7IP BACC1 BAZ2B BCL11B BCL7C BICRA BRD4 BUB1 BUB3 CBLL1 CCAR1 CCNC CCNK CCNT2 CDC40 CPSF1 CPSF2 CPSF4 CPSF6 CPSF7 CREB5 CSTF2 DLX2 DNAH10 DNTTIP1 DPF1 DPY30 DR1 E2F3 E2F6 ESS2 ETV6 FAM222B FIP1L1 FLI1 FOS FOSL1 FOSL2 FOXJ3 FUBP1 GPATCH1 GRIPAP1 HIPK2 HIVEP3 HMG20B HOXD13 IKZF2 ING3 INO80 IRF2BP1 IRX4 ISL2 JUN JUNB JUND KAT14 KDM1B KHDC4 KHSRP KLF3 KNOP1 KRT86 L3MBTL2 LDB2 LIN37 LIN52 LIN9 LMO4 LRIF1 MAFF MBD2 MBD4 MEAF6 MED11 MED13L MED22 MED25 MED30 MIDEAS MNT MPND MRPL49 MRPL50 MSANTD3 NFIB NKTR NKX2-2 NKX2-5 NSD1 NUDT21 OTX1 PATZ1 PBRM1 PHC3 PHF10 PIAS2 PIAS4 PITX2 POU2F1 PRPF40A PRRX2 RASIP1 RBM10 RBM12 RBM17 RBM25 RBM26 RBM27 RBM33 RBM42 RBPJ RCOR2 REL RFX5 RNF170 SALL4 SAV1 SCAF1 SCAF4 SF1 SF3A1 SF3A2 SF3A3 SF3B2 SF3B4 SIN3B SIX4 SLC16A10 SLC35E1 SMARCA4 SMARCAL1 SMARCB1 SMARCC1 SMARCD1 SMARCE1 SMN1 SNRNP70 SNRPA SNRPC SRCAP SS18L1 SSBP2 SSBP3 SSBP4 STAG1 SUDS3 SUMO2 TCERG1 TCF7L2 TEAD1 TFAP2A TKFC TLE3 TLE4 TOP3A TOR1AIP2 USF2 USP54 VAX1 VEZF1 VPS26B WDR33 YAF2 YAP1 YLPM1 ZBTB10 ZC3H13 ZDHHC17 ZFC3H1 ZMIZ1 ZNF207 ZNF292 ZNF423 ZNF462 ZNF512B ZNF644 ZNF710 ZNF746 ZNF845

Column: pone.0269077.s012.xlsx-EWS-FLI1_ratio_5_p_value_0_05-Gene_name
Caption: et al. method [27], and identified proteins by mass spectrometry analysis (Fig 1C and **S3 Table**)  LC-MS data of each BioID sample.(XLSX)  Click here for additional data file
Genes (277): ACACA ACOT1 ACTL6A AFF4 AHDC1 ALX4 ANKS3 ARID1A ARID2 ARNT ASF1A ASXL2 ATF1 ATF7 ATF7IP ATXN1 BACC1 BAZ2B BCKDK BCL11B BCL7C BCL9 BCORL1 BEND3 BICRA BRD4 BUB1 BUB3 CBLL1 CBX1 CCAR1 CCNC CCNK CCNT2 CDC40 CDK13 CDK8 CDYL CPSF1 CPSF2 CPSF4 CPSF6 CPSF7 CREB1 CREB5 CRTC2 CSTF2 CUX1 DIDO1 DLX2 DNAAF5 DNAH10 DNTTIP1 DPF1 DPF3 DPY30 DR1 E2F3 E2F6 ERCC4 ESS2 ETV1 ETV6 FAM222B FIP1L1 FLI1 FOS FOSB FOSL1 FOSL2 FOXJ3 FUBP1 GATAD2A GMEB1 GPATCH1 GRIPAP1 H1-1 HIPK2 HIVEP3 HMG20B HOMEZ HOXD13 HOXD8 HSF1 ICAM5 IKZF2 ING3 INO80 IRF2BP1 IRX4 ISL2 JUN JUNB JUND KAT14 KDM1B KDM4B KHDC4 KHSRP KLF3 KLF5 KMT2E KNOP1 KRT86 L3MBTL2 LDB2 LIN37 LIN52 LIN9 LMO4 LRIF1 MAFF MAP4K2 MBD2 MBD4 MBD5 MEAF6 MED11 MED13L MED19 MED22 MED25 MED30 MED4 MED6 MIDEAS MNT MPND MRPL49 MRPL50 MSANTD3 MTA1 MTA2 MX1 MYADM N4BP2L2 NACC1 NFE2L1 NFIA NFIB NFIC NKTR NKX2-2 NKX2-5 NSD1 NUDT21 OTX1 PATZ1 PAX6 PBRM1 PHC3 PHF10 PHF14 PHF21A PIAS2 PIAS4 PITX2 POU2F1 PRDM2 PRPF40A PRPF40B PRRX2 PSMB5 RASIP1 RBM10 RBM12 RBM17 RBM20 RBM25 RBM26 RBM27 RBM33 RBM42 RBPJ RCOR2 REL RFX5 RNF113A RNF114 RNF170 RPS6KA5 SALL4 SAV1 SCAF1 SCAF11 SCAF4 SCAF8 SETD5 SF1 SF3A1 SF3A2 SF3A3 SF3B2 SF3B4 SIN3B SIX4 SKIC3 SLC16A10 SLC25A15 SLC35E1 SMARCA4 SMARCAL1 SMARCB1 SMARCC1 SMARCC2 SMARCD1 SMARCE1 SMN1 SNRNP70 SNRPA SNRPB2 SNRPC SOX21 SRCAP SS18L1 SSBP2 SSBP3 SSBP4 STAG1 STAU2 SUDS3 SUMO2 TBC1D22B TCERG1 TCF7L1 TCF7L2 TEAD1 TET1 TFAP2A TFE3 TKFC TLE3 TLE4 TOP3A TOR1AIP2 TRAF3 TRERF1 TRIM33 USF2 USP54 UVSSA VAX1 VEZF1 VPS26B VPS72 WDR33 WIZ YAF2 YAP1 YLPM1 ZBTB10 ZBTB4 ZBTB9 ZC3H13 ZDHHC17 ZEB2 ZFC3H1 ZFPM2 ZKSCAN4 ZMIZ1 ZMYM1 ZNF207 ZNF292 ZNF317 ZNF362 ZNF384 ZNF414 ZNF423 ZNF462 ZNF512B ZNF541 ZNF592 ZNF644 ZNF687 ZNF710 ZNF746 ZNF845

Column: pone.0269077.s012.xlsx-EWS-ERG_ratio_5_p_value_0_05-Gene_name
Caption: et al. method [27], and identified proteins by mass spectrometry analysis (Fig 1C and **S3 Table**)  LC-MS data of each BioID sample.(XLSX)  Click here for additional data file
Genes (224): ACTL6A AFF4 AHDC1 ANKS3 ARID1A ARID2 ARNT ASF1A ASXL2 ATF1 ATF7 ATF7IP BACC1 BAZ2B BCKDK BCL11B BCL7C BICRA BRD4 BUB1 BUB3 CAD CBLL1 CCAR1 CCN1 CCNC CCNK CCNT2 CDC40 CHD5 CHD7 CPSF1 CPSF2 CPSF4 CPSF6 CPSF7 CREB1 CREB5 CSTF2 CUX1 DDX46 DLX2 DNAH10 DNTTIP1 DPF1 DPY30 DR1 E2F3 E2F6 ERG ESS2 ETV6 FAM222B FIP1L1 FLI1 FOS FOSL1 FOSL2 FOXJ3 FUBP1 GNPTAB GPATCH1 GRIPAP1 HASPIN HIPK2 HIVEP3 HMG20B HOXD13 IKZF2 ING3 INO80 IRF2BP1 IRX4 ISL2 JUN JUNB JUND KAT14 KDM1B KHDC4 KHSRP KLF3 KLF5 KMT2D KMT2E KNOP1 KRT86 L3MBTL2 LDB2 LIN37 LIN52 LIN9 LMO4 LRIF1 MAFF MAP4K2 MBD2 MBD4 MEAF6 MED11 MED13L MED17 MED22 MED25 MED30 MIDEAS MNT MPND MRPL49 MRPL50 MSANTD3 MYADM NFIB NKTR NKX2-2 NKX2-5 NSD1 NUDT21 OTX1 PATZ1 PBRM1 PCGF1 PHC3 PHF10 PIAS2 PIAS4 PITX2 PLPPR4 PLXDC2 POP1 POU2F1 PRPF40A PRPF40B PRRX2 RAB8A RASIP1 RBBP6 RBM10 RBM12 RBM17 RBM25 RBM26 RBM27 RBM33 RBM42 RBPJ RCOR2 REL RFX5 RNF170 SALL4 SAV1 SCAF1 SCAF4 SF1 SF3A1 SF3A2 SF3A3 SF3B2 SF3B4 SIN3B SIX4 SLC16A10 SLC25A15 SLC35E1 SMARCA4 SMARCAL1 SMARCB1 SMARCC1 SMARCC2 SMARCD1 SMARCE1 SMN1 SNRNP70 SNRPA SNRPC SON SRCAP SS18L1 SSBP2 SSBP3 SSBP4 STAG1 SUDS3 SUMO2 TCERG1 TCF7L2 TEAD1 TFAP2A TFG TKFC TLE3 TLE4 TOP3A TOR1AIP2 TRAF3 USF2 USP54 VAX1 VEZF1 VPS26B WDR33 YAF2 YAP1 YLPM1 ZBTB10 ZC3H13 ZDHHC17 ZFC3H1 ZFPM2 ZMIZ1 ZMIZ2 ZNF207 ZNF292 ZNF317 ZNF384 ZNF423 ZNF462 ZNF512B ZNF541 ZNF644 ZNF710 ZNF746 ZNF845

Column: pone.0269077.s012.xlsx-EWS-ETV4_ratio_5_p_value_0_05-Gene_name
Caption: et al. method [27], and identified proteins by mass spectrometry analysis (Fig 1C and **S3 Table**)  LC-MS data of each BioID sample.(XLSX)  Click here for additional data file
Genes (265): AFF4 ALX4 ANKS3 ARID1A ARID2 ARNT ASF1A ASXL2 ATF1 ATF7 ATF7IP ATXN1 BACC1 BAZ2B BCL11B BCL7C BCORL1 BICRA BRD4 BUB1 BUB3 CBLL1 CBX1 CCAR1 CCN1 CCNC CCNK CCNT2 CDC40 CDCA2 CDK8 CDYL CHD7 CPSF1 CPSF2 CPSF4 CPSF6 CPSF7 CREB5 CRTC2 CSTF2 DDX46 DIDO1 DLX2 DNAAF5 DNAH10 DNTTIP1 DPF1 DPF3 DPY30 DR1 DSG1 E2F3 E2F6 ERCC4 ESS2 ETV4 ETV6 FAM222B FIP1L1 FKBP15 FLI1 FOS FOSB FOSL1 FOSL2 FOXJ3 FUBP1 GATAD2A GMEB1 GPATCH1 GRIPAP1 HASPIN HIPK2 HIVEP3 HMG20B HMGXB4 HOMEZ HOXD13 HSF1 IKZF2 ING3 INO80 IRF2BP1 IRX4 ISL2 JUN JUNB JUND KAT14 KDM1B KDM4B KHDC4 KHSRP KLF3 KNOP1 KRT16 KRT34 KRT85 KRT86 KRTAP11-1 L3MBTL2 LDB2 LIN37 LIN52 LIN9 LMO4 LRIF1 MAFF MBD2 MBD4 MBTD1 MCRIP2 MEAF6 MED11 MED13L MED15 MED17 MED22 MED25 MED30 MED4 MED6 MIDEAS MNT MPND MRPL49 MRPL50 MSANTD3 MTA1 MTA2 NFE2L1 NFIB NKTR NKX2-2 NKX2-5 NSD1 NUDT21 OTX1 PATZ1 PBRM1 PER1 PHC3 PHF10 PHF21A PIAS2 PIAS4 PITX2 POP1 POU2F1 PPIL1 PRDM2 PRPF40A PRRX2 PSMB5 RAB8A RASIP1 RBL1 RBM10 RBM12 RBM17 RBM25 RBM26 RBM27 RBM33 RBM42 RBPJ RCOR2 REL RFX5 RNF113A RNF114 RNF170 RPRD2 RXRG SALL4 SAP130 SAV1 SCAF1 SCAF4 SETD5 SF1 SF3A1 SF3A2 SF3A3 SF3B2 SF3B4 SIN3B SIX4 SKIC3 SLC16A10 SLC35E1 SMARCA4 SMARCAL1 SMARCB1 SMARCC1 SMARCD1 SMARCE1 SMN1 SNRNP70 SNRPA SNRPB2 SNRPC SNW1 SPRR1B SRCAP SS18L1 SSBP2 SSBP3 SSBP4 STAG1 STAU2 SUDS3 SUMO2 TBC1D22B TCERG1 TCF7L2 TEAD1 TFAP2A TFE3 TKFC TLE3 TLE4 TOP3A TOR1AIP2 TRERF1 TRIM33 U2SURP UBN2 USF2 USP34 USP54 UVSSA VAX1 VEZF1 VPS26B VPS72 WBP11 WDR33 WIZ YAF2 YAP1 YLPM1 ZBTB10 ZC3H13 ZDHHC17 ZEB2 ZFC3H1 ZFR ZKSCAN4 ZMIZ1 ZMYM1 ZNF207 ZNF292 ZNF318 ZNF423 ZNF462 ZNF512B ZNF592 ZNF638 ZNF644 ZNF687 ZNF710 ZNF746 ZNF845

Column: pone.0269077.s013.xlsx-string_kmeans_clusters-protein_name
Caption: of protein-protein networks, and 6 clusters were divided by k-means clustering (S2 Fig and **S4 Table**)  Clustering data of STRING database.(XLSX)  Click here for additional data file
Genes (187): AFF4 ANKS3 ARID1A ARID2 ARNT ASF1A ASXL2 ATF1 ATF7 ATF7IP BACC1 BAZ2B BCL11B BCL7C BICRA BRD4 BUB1 BUB3 CBLL1 CCAR1 CCNC CCNK CCNT2 CDC40 CPSF1 CPSF2 CPSF4 CPSF6 CPSF7 CREB5 CSTF2 DLX2 DNAH10 DNTTIP1 DPF1 DPY30 DR1 E2F3 E2F6 ESS2 ETV6 FAM222B FIP1L1 FLI1 FOS FOSL1 FOSL2 FOXJ3 FUBP1 GPATCH1 GRIPAP1 HIPK2 HIVEP3 HMG20B HOXD13 IKZF2 ING3 INO80 IRF2BP1 IRX4 ISL2 JUN JUNB JUND KDM1B KHDC4 KHSRP KLF3 KNOP1 KRT86 L3MBTL2 LDB2 LIN37 LIN52 LIN9 LMO4 LRIF1 MAFF MBD2 MBD4 MEAF6 MED11 MED13L MED22 MED25 MED30 MIDEAS MNT MPND MRPL49 MRPL50 MSANTD3 NFIB NKTR NKX2-2 NKX2-5 NSD1 NUDT21 OTX1 PATZ1 PBRM1 PHC3 PHF10 PIAS2 PIAS4 PITX2 POU2F1 PRPF40A PRRX2 RASIP1 RBM10 RBM12 RBM17 RBM25 RBM26 RBM27 RBM33 RBM42 RBPJ RCOR2 REL RFX5 RNF170 SALL4 SAV1 SCAF1 SCAF4 SF1 SF3A1 SF3A2 SF3A3 SF3B2 SF3B4 SIN3B SIX4 SLC16A10 SLC35E1 SMARCA4 SMARCAL1 SMARCB1 SMARCC1 SMARCD1 SMARCE1 SMN1 SNRNP70 SNRPA SNRPC SRCAP SS18L1 SSBP2 SSBP3 SSBP4 STAG1 SUDS3 SUMO2 TCERG1 TCF7L2 TEAD1 TFAP2A TKFC TLE3 TLE4 TOP3A TOR1AIP2 USF2 USP54 VAX1 VEZF1 VPS26B WDR33 YAF2 YAP1 YLPM1 ZBTB10 ZC3H13 ZDHHC17 ZFC3H1 ZMIZ1 ZNF207 ZNF292 ZNF423 ZNF462 ZNF512B ZNF644 ZNF710 ZNF746 ZNF845
